Source: Rummagene, which extracts columns of genes from supplementary tables. Genes are given as human symbols even where the study used another organism, and not in the table's order.

Genes (122): KIF2C, SHCBP1, MIS18A, CENPM, CDKN3, CENPA, PBK, CKS1B, KNSTRN, H2AZ1, SGO2, AURKA, COQ2, ARHGAP11A, CIP2A, TTK, TOP2A, LSM5, ECT2, FOXM1, CCNA2, CCNB2, SPC24, NCAPG, DBF4, POC1A, NEK2, HMGN2, CENPN, UBE2C, LMNB1, FBXO5, ZWINT, CENPE, CDCA3, CDCA2, BUB1, KIF15, CKAP2L, RACGAP1, MGME1, TUBB, AURKB, NUF2, KPNA2, KIF18A, MND1, DTYMK, CDCA5, PCLAF, VRK1, ARHGEF39, DESI2, STIL, PRC1, DEPDC1B, PIMREG, PTTG1, UBE2T, HMMR, TYMS, SMC4, GGH, HJURP, CENPL, ORC6, CDCA8, POLQ, TPX2, FANCI, ESCO2, NCAPH, NUSAP1, RDM1, KIFC1, CKS2, CDC25C, BUB1B, TACC3, TROAP, KIF20A, ASPM, WEE1, CDC20, CENPF, EZH2, SACK1D, SPC25, BIRC5, KIF11, PLK1, MYBL2, KIF14, CENPU, GTSE1, KIF4A, CKLF, RAD51AP1, TMPO, CDK1, MELK, KIF23, DEPDC1, CENPK, NCAPG2, TK1, MAD2L1, MXD3, PARPBP, SPAG5, GAS2L3, NDC80, OIP5, CENPH, DLGAP5, H1-5, SGO1, TMEM106C, CENPW, CCNB1, CEP55, HMGB2
Column: 40478_2023_1669_MOESM1_ESM.xlsx-Table_S2-Table_S2_Genes_included_in_proliferation_and_hypoxia_gene_sets
Caption: and after progression to grade 4 astrocytoma were collected from six patients (Additional file **1**)  Additional file 1. Supplementary Tables

Genes (125): CEP55, DTYMK, CDCA3, NCAPG2, DDX39A, CCNB2, POLQ, EZH2, HMGB2, CLSPN, CDC45, MCM3, CENPE, HMMR, HMGN2, DBF4, MGME1, PCNA, ASPM, FBXO5, ORC6, NUSAP1, MAD2L1, CKS1B, CENPU, CARHSP1, PSMC3IP, H2AZ1, KIF2C, CENPH, ZWINT, UBE2S, ASF1B, FAM111B, ECT2, MCM6, CDCA5, CDT1, RBBP8, ESCO2, TMPO, CKLF, SRSF2, RACGAP1, TPX2, POLD3, MND1, MCM10, VRK1, PKMYT1, CCNA2, CDKN3, PCLAF, GINS1, CENPF, GTSE1, TIMELESS, H1-5, SGO1, MIS18A, LRR1, UBE2T, TOP2A, RFC2, LMNB1, DSN1, HELLS, MELK, E2F1, UBE2C, GGH, NCAPG, CKS2, RFC4, AURKB, PBK, SPC24, SMC4, KPNA2, BIRC5, FANCI, RRM2, MYBL2, BUB1B, FOXM1, SHCBP1, DTL, CDCA4, MCM5, CENPM, DLGAP5, WDHD1, NDC80, CDC6, TCF19, CENPK, FANCD2, XRCC2, KIF11, RMI2, HJURP, GINS2, CENPW, SGO2, CENPN, SPAG5, CDCA2, MXD3, CENPL, CDCA8, TK1, KIF4A, TACC3, SPC25, CKAP2L, RAD51AP1, CDK1, TUBB, NUF2, POC1A, CDCA7, SNRPB, TYMS, TMEM106C, CHEK1
Column: 40478_2023_1669_MOESM1_ESM.xlsx-Table_S2-Unnamed_1
Caption: and after progression to grade 4 astrocytoma were collected from six patients (Additional file **1**)  Additional file 1. Supplementary Tables

Genes (366): ASIC1, RBBP6, SPNS2, SYS1, SLC25A24, PHIP, ZFP36, TEKT5, OR2G2, CYFIP1, CDKN1B, DYRK1B, SSC5D, SMARCA4, MUC3A, KDM7A, CPAP, KIF15, ARHGAP36, MUC17, MAPKBP1, OR5T3, PNPLA7, GPR180, RGN, DNAJA3, TP53, ICE2, ABCF3, PABPC1L, TOX, CLK3, ZNF738, ITGB5, KCNMA1, INPP5K, IKBKE, RECQL, DIS3L2, RNF213, AASDH, PPP6R2, TRPM8, MUC21, SEPTIN3, TCF4, SIRPA, NCK2, ATOSA, EML4, CDPF1, C2orf76, NOTCH1, CDH1, ATP8A1, LRTM3, PLTP, HECTD4, MARK4, RP1, KRTAP10-1, MMP17, EYS, SBNO2, CDIN1, CENPO, CD7, TECPR1, ELK4, FCRL2, HMCN1, PTCHD4, KIF13B, SI, ZNF560, MUC16, ACADS, TARS3, SULT1C3, ZNF496, NELL2, PLCB1, CNTN4, LMO7, PDIK1L, SMARCA2, MACF1, BRD10, PTPRJ, FRAS1, PROSER3, ZNF34, FKBP3, KRT1, FUT9, PDK1, PCDHB6, CDC50B, ODF1, TNKS2, PRKAG1, POGLUT1, MXRA5, C1orf56, TMC3, DLX3, TBR1, PRDM1, NUFIP2, SYNCRIP, ZNF562, STRADB, CHL1, P4HB, ZNF727, PDZRN4, STXBP3, SLC22A10, L1TD1, ABCC11, UBIAD1, EXO1, SPEF2, GPRC6A, TGFB1I1, BAIAP2L2, PIF1, MUC6, CUL9, RIPOR3, ZNF611, NOS1, OVGP1, TRIM46, DTX3, SPATA31F3, USP21, ZNF408, MED12L, ZNF707, ZC3H13, MGARP, TEX11, RBMXL2, DCHS1, AGFG2, NDOR1, ITIH5, KIAA0040, CACNA1C, PLAU, ITGA11, DENND1C, COL14A1, PIP5K1C, TMEM245, ARID1B, HAVCR1, MFN1, GPRIN1, SLC25A23, PCNX3, VIPR2, FIG4, RICTOR, MAP6, TBC1D10B, TDRD9, ADAM20, PKIG, SZT2, EXD3, RYR2, AFF4, CCSER2, POLD3, NMD3, RNASE10, TG, HELZ, ST8SIA6, ACACA, RPGR, PRDM14, NPC1L1, OSBPL1A, P4HA1, SFMBT2, DES, ZNF541, ZNF211, APOB, HYCC2, SLC35F1, SETD2, CYP4F12, MS4A14, PF4, NOTCH4, MED1, MEN1, SLC38A7, ZNF506, ANKRD17, MAP1A, UPF3B, MYH1, ZBTB18, ARL5C, TIAM1, SGF29, TRIM41, ZFPM2, HIP1, THAP7, CHST3, MOBP, ITGAM, GORAB, ANO10, ZAN, MGAM, EIF4G2, RFTN1, CDKN2AIP, TRRAP, SLC25A35, SHROOM4, TNRC18, MLH1, CSK, CAMKV, MDN1, ZNF708, GPR34, GFI1B, CSPG4, RBM33, ITPR2, CDHR1, DCAKD, ZNF341, GPR50, ADAMTS12, GK5, ST3GAL4, HOXB4, NRF1, ITGAX, PLEC, FLNC, TP73, SLC30A6, PCDHA4, SLC10A6, SPG21, CACUL1, PJA1, NTF4, TSPAN15, OR5M3, SLX9, SMC2, SSTR2, SPEN, SLC25A13, TEX55, CTH, ASB6, LCE3A, PGD, TPH2, CFAP161, ALDOA, DDC, VRTN, CA9, TRIM10, ALAS2, PTK2, CD2AP, MAP2, NCDN, LRRC3, SORBS3, PCDHAC2, ATRX, MYH4, CRYBG3, HERC1, CWC15, GSE1, NPAT, OR52N4, C2orf42, PTPRO, B4GALT1, PKHD1, FNDC3A, CDH23, HOOK1, CASP8AP2, IDH1, SPNS3, SIN3A, ANO9, PDGFRA, PNMA5, CACNA1E, EFCC1, GLI3, SLC8A1, CCM2L, DEFB112, PMPCA, HFM1, NLRP4, SDHAF3, TRIB2, FLI1, BRINP1, ZNF180, CAMSAP2, RASEF, NCAM1, NAIF1, FBN2, FN1, PLCB2, SH2D3C, DPYS, LRFN4, KCP, DENND4B, ADGRG4, ITPRID2, KIFC2, CAAP1, UBA5, ERMP1, C1orf116, POLD1, RANBP17, ZNF74, CDC5L, ASTE1, SEPSECS, LUZP4, FGF23, ZNF83, CKAP2, RNF31, SPATA46, SULT1C4, PLEKHG6, VSTM2L, ERICH6B, SEC24C, DYNLT4, CAMK4, ABCA3, WDR75, TFPI, TUBGCP3, ANK3, PPP1R10
Column: 40478_2023_1669_MOESM1_ESM.xlsx-Table_S3-Unnamed_4
Caption: and after progression to grade 4 astrocytoma were collected from six patients (Additional file **1**)  Additional file 1. Supplementary Tables

Genes (636): TOX, CDKN3, CENPI, SFRP2, PRR11, H2BC11, RGS16, NMB, FANCD2, SPHKAP, TIMELESS, RASA4, INAVA, KCNN2, CKS2, ARHGAP11B, BEND4, DISP3, AGFG2, AHNAK, CENPA, ADAMTS4, ARHGAP24, HEPACAM, DNAH11, RNF141, NTRK2, MT1F, GRB14, H3C15, ATP6V1G2, KLHL9, TMEM163, PLK4, H1-5, HAND2, DEPDC1, GPR63, KIF4A, ACE, GEN1, LIX1, RAMP1, MKX, PIF1, EGFR, GPR75, TRIM71, SERPINI2, CDC25C, ALDH4A1, ACAN, SPC24, RANBP3L, CDCA7L, TFAP2A, TMEM45A, CACNG5, PBK, ID4, CDC25A, BIRC5, ACRV1, CHAF1A, LOC102724334, GINS4, HASPIN, HPSE2, CA14, ENHO, CCNB2, TRIP13, SYTL4, AMOT, HMMR, SGO1, HSPA1B, ARHGAP11A, SLC6A1, BLNK, FBXO36, CAB39L, WDR62, EME1, IGFBP2, STARD9, H4C1, NOG, PEA15, PPP1R14C, VWA1, ID3, ST8SIA5, EGR1, PURA, NDE1, KLF8, TAAR2, RPRM, IQGAP3, B4GAT1, FGF2, RRAS2, CENPU, DEPDC1B, MCM10, RNASEH2A, SH3GL2, CDCA7, DOT1L, AURKB, EAF2, DNAH7, CHEK1, H3C14, MLC1, GJC1, RFX4, MCAM, ORC6, FAM167A, H2AC11, LYPD1, COL6A2, INCENP, CX3CR1, ASPM, FREM2, BMPR1B, KIFC1, TMEM100, CDK1, CDC6, LBH, STON2, ADM, CENPM, RNASE1, BUB1B, MFAP2, TRIL, GDF10, ADRB2, NT5DC3, NR4A1, PARD3, WDHD1, COL4A2, MGAT4C, NETO1, ENTREP1, PRC1, GRAMD2B, EXO1, LMNB2, PARPBP, CDKN2C, EZR, NADK2, MMS22L, SMIM45, CEP135, SKA1, NCAPG, FBN3, CCNA2, NR3C2, ATP10B, GPC4, OLFML2A, ESPL1, ADAMTS7, E2F1, CEP152, CASP9, AMER2, TOB2, SPAG5, CBX2, ANGPT2, ADCY8, MXD3, KIF2C, H2AC17, NID1, CDKN2B, H1-3, KIF14, CTSO, HTRA1, TRAF4, C18orf54, OLR1, MARCHF10, VEGFA, HMGB2, NSG2, PDE8B, NAP1L3, ECT2, CCDC178, AMER3, BCAR3, VSIR, ENKUR, DAPK1, NES, FABP6, RASL10A, CENPF, ABLIM3, ZNF99, EDNRB, BCL11A, NCAPH, TMEM119, CASTOR1, GRHL3, SEPTIN6, NEBL, DHRS13, HOXD3, NEIL3, SEZ6L, PCGF5, FOXM1, SIGLEC8, HSPG2, H2AC18, HES4, MXI1, SPARCL1, DDIAS, LPAR5, COL4A1, POLQ, PARD3B, GJB1, HNMT, PATE4, NMNAT2, NEK2, NDST4, H3C4, ESM1, GALNT13, H3C3, PRSS35, ASF1B, CCDC150, RGMA, DSN1, TYMS, MNX1, IRF8, ADORA2B, H2BC26, PLD4, HOXD10, STOX1, SETD7, ABLIM1, CLSPN, COL1A2, PIMREG, STIL, ITGB4, H4C15, MELK, CENPW, TENM4, YAP1, NALF1, CDC45, NRG3, CSF1, KIF24, ZWINT, PLK1, RIDA, DLL3, TTC39C, ADAMTS1, RGS9, MASP1, POPDC1, H2BC17, SKA3, MYRF, PLSCR4, CSMD3, CDK2, ZNF385D, RASA4B, SELL, SHCBP1, MKI67, DIAPH3, MAP3K5, DNMT3B, LRATD2, UBE2C, MAOA, GFAP, FANCI, ZNF695, TLR5, H2AC4, KPNA2, TWIST1, HOXD4, RECQL4, ZNF275, PTTG1, HMGA2, ADCYAP1R1, OSBPL11, P2RY13, BUB1, HSPA1A, GLRA3, SEMA3D, ESCO2, TIMP1, KIF20A, CSF1R, IL17D, BRCA2, IRX1, PLAAT4, CD248, RHBDF2, TRIM59, TACC3, CKAP2L, NTNG2, DMRT2, SIM2, GPNMB, FKBP5, SLC16A10, CD101, ARHGEF6, POPDC3, CEP55, STK17B, SLC15A2, UBE2T, LRRN3, AUNIP, B3GLCT, BHLHE41, SLC35F1, PLVAP, SLC52A3, COL1A1, RRM2, CENPE, S1PR1, JADE2, PBXIP1, GRIA4, TOP2A, SEMA3F, SLC14A1, RAD54B, H3C2, BORCS7, HOXA5, AHCYL1, RAD51AP1, FAM13C, SLC24A4, APOE, CDCA5, LNX1, H2AC12, HOXD11, ALDH1L1, COL5A2, VSTM2A, RASSF4, H3C11, PON2, IFIT2, LRRC8A, SORBS1, NDC80, AHCYL2, WEE1, PLCB1, ATP10A, NPR3, ZWILCH, RSPH9, SEMA4B, ENPP5, MYB, PLAT, ZNF676, TLR4, NDRG2, SGO2, KLHL25, FCGR1A, TICRR, BAIAP3, KIF11, ZNF98, LY6H, BGN, ZNF367, GPX3, BRME1, RAB30, STON1, ERBB4, TMSB15A, PTPRT, FBXO5, IGIP, KCNN3, TJP2, ADD3, CCNB1, NLRP11, B3GAT2, HJURP, SELPLG, AKNAD1, SMOX, MYBL1, SYNPO2, DLGAP5, SPON2, CCDC71L, COL3A1, MNMIP1, CCDC160, ALDH6A1, CAMK2G, WDR49, SMC4, OSGIN2, GFRA1, SALL3, ZNF90, CDC20, CENPK, SPC25, RTKN2, ABAT, MND1, DCLK1, SPRY4, LIFR, KNL1, OTUD1, ZNF423, ALDH2, H2AC19, BRIP1, H4C14, ZNF729, SPON1, NMU, CD38, LMNB1, H2AC16, NRCAM, FAM111B, CDCA2, TRAIP, SLC2A5, ZNF492, FAT4, FKBP10, SACK1D, TSC22D4, MT1X, CDCA8, POC1A, SSPN, DGCR6, PLEKHG4, CHAF1B, FANCB, NDP, GLUD1, FRY, PAPLN, MYBL2, KIF18B, PCLAF, KLHL36, LRRC66, ALDOC, KLF9, ARHGEF39, GAS2L3, CAMKV, MMP17, RFX2, PPFIBP1, GREM1, PHYHIPL, STC1, INSYN2B, PSRC1, KIF18A, SRI, SLC1A2, H3C7, LMO3, ZNF560, IGF2BP3, GABRB1, H1-6, CADPS, EMILIN2, SLC16A9, TIMP3, PDE4C, SRPX2, H2BC12, CTSH, KCTD12, CSDC2, TK1, HOXD9, CTHRC1, THRA, NRXN1, GRAMD1B, RAD54L, SLC25A18, CIP2A, BMP2, RASD1, FAM135B, PATE1, E2F2, RGS10, TRIM48, LRIG1, HOXA2, DTL, BLM, EDN3, PDK4, FZD7, CPE, SALL2, GLUD2, IGF2BP2, OPHN1, CD36, TPX2, TROAP, PKMYT1, PLPP2, BBOX1, AURKA, ADHFE1, H4C8, COL26A1, MMP9, PID1, SLC4A4, P2RY12, PPARA, MRO, MN1, RTN1, SPOCK2, ORC1, RACGAP1, CENPN, TXNIP, ARAP2, NUF2, SMAD9, TAGLN2, SGCA, KIF23, PLEKHA5, KNTC1, PRXL2A, CH25H, TTK, XRCC2, TGFBI, PRKAG2, KIF15, CD82, ACSM5, CCDC80, LIMD1, CDCA4, THBS1, MAD2L1, E2F7, DNAI4, EXPH5, FBXO43, MARVELD3, PPM1K, AEN, IFI44L, GRIA1, TMT1A, LGALS3, H2BC3, ITPKB, H3C13, STAMBPL1, IGF2, GGTA1, LPL, MTAP, CHST15, COL9A3, TGFBR3, MTHFD2, KIAA1671, SIX5, NT5DC2, BTBD17, ADCY2, GALR1, SORL1, NAA11, PLXDC2, NUSAP1, H2BC18, OGFRL1
Column: 40478_2023_1669_MOESM1_ESM.xlsx-Table_S4-Table_S4_Differentially_expressed_genes_with_adjusted_p-value_0_05_and_log2FC_1_in_DESeq2
Caption: and after progression to grade 4 astrocytoma were collected from six patients (Additional file **1**)  Additional file 1. Supplementary Tables

Genes (8): ATP9B, NFATC1, KIF2C, DCTD, NOXA1, SALL3, NRG3, LCN9
Column: 40478_2023_1669_MOESM1_ESM.xlsx-Table_S7-Table_S7_Rearrangement-associated_genes_and_their_expression
Caption: and after progression to grade 4 astrocytoma were collected from six patients (Additional file **1**)  Additional file 1. Supplementary Tables

Genes (7): PDGFRA, PTEN, RAD51B, CDKN2A, RB1, MET, NRG3
Column: 40478_2023_1669_MOESM1_ESM.xlsx-Table_S12-Table_S12_GLASS_CNA_counts_in_genes_between_different_grade_groups
Caption: and after progression to grade 4 astrocytoma were collected from six patients (Additional file **1**)  Additional file 1. Supplementary Tables

Genes (9): STOX1, NRG3, MKX, PRLHR, HOGA1, HPSE2, SYCE1, RET, SORCS1
Column: 40478_2023_1669_MOESM1_ESM.xlsx-Table_S13-Table_S13_Significant_genes_in_chr10_in_TCGA_IDHmut_astrocytomas
Caption: and after progression to grade 4 astrocytoma were collected from six patients (Additional file **1**)  Additional file 1. Supplementary Tables

Genes (32): RMI2, RAD54L, RPA2, RAD54B, BRCA2, TOP3A, EXO1, POLD2, POLD3, RPA4, ATRX, EME1, MUS81, POLD4, POLD1, RMI1, SETD2, RAD52, BLM, SEM1, RPA3, SSBP1, RAD51, XRCC3, XRCC2, RAD51C, BRCA1, RPA1, RAD51D, RAD51B, ERCC5, PALB2
Column: 40478_2023_1669_MOESM1_ESM.xlsx-Table_S16-Table_S16_Genes_included_in_the_DNA_repair_gene_sets
Caption: and after progression to grade 4 astrocytoma were collected from six patients (Additional file **1**)  Additional file 1. Supplementary Tables

Genes (9): LIG4, NHEJ1, POLL, XRCC6, XRCC4, DCLRE1C, PRKDC, POLM, XRCC5
Column: 40478_2023_1669_MOESM1_ESM.xlsx-Table_S16-Unnamed_1
Caption: and after progression to grade 4 astrocytoma were collected from six patients (Additional file **1**)  Additional file 1. Supplementary Tables

Genes (9): ATM, ERCC1, XRCC1, RBBP8, LIG1, ERCC4, PARP1, POLQ, LIG3
Column: 40478_2023_1669_MOESM1_ESM.xlsx-Table_S16-Unnamed_2
Caption: and after progression to grade 4 astrocytoma were collected from six patients (Additional file **1**)  Additional file 1. Supplementary Tables

Genes (27): RFWD3, RAD51C, CENPS, FANCG, FAAP100, MAD2L2, FANCB, XRCC2, UBE2T, FANCL, FAAP20, FANCA, RAD51, FANCM, FANCE, FANCF, FANCD2, SLX4, PALB2, FAAP24, BRIP1, FAN1, FANCC, FANCI, BRCA1, CENPX, ERCC4
Column: 40478_2023_1669_MOESM1_ESM.xlsx-Table_S16-Unnamed_3
Caption: and after progression to grade 4 astrocytoma were collected from six patients (Additional file **1**)  Additional file 1. Supplementary Tables

Genes (56): FANCG, FANCM, RMI1, PARP1, XRCC5, FANCI, PRKDC, DCLRE1C, POLQ, FANCF, ERCC1, RPA3, RMI2, SSBP1, RPA2, SETD2, XRCC1, RPA4, POLD1, FANCC, BRCA2, POLD2, TOP3A, POLD4, NHEJ1, ATM, XRCC3, LIG4, FANCL, EXO1, LIG3, XRCC4, RAD51D, MUS81, RAD52, PALB2, LIG1, FANCD2, EME1, RAD51B, BLM, RAD51, XRCC6, POLD3, RAD54L, XRCC2, BRCA1, POLL, FAAP24, RAD54B, RPA1, POLM, FANCE, SEM1, RAD51C, FAN1
Column: 40478_2023_1669_MOESM1_ESM.xlsx-Table_S17-Table_S17_Copy_number_alterations_SNVs_indels_and_SVs_intragenic_detected_in_DNA_repair_genes_in_the_discovery_cohort
Caption: and after progression to grade 4 astrocytoma were collected from six patients (Additional file **1**)  Additional file 1. Supplementary Tables

Paper: PMC10629206
